Paper: PMC7786129
Source: Rummagene, which extracts columns of genes from supplementary tables. Genes are given as human symbols even where the study used another organism, and not in the table's order.

Column: mmc3.xlsx-Supp_Table2b-ensembl_gene_id
Caption: peripheral blood samples identified 2,002 differentially expressed genes (771 over-expressed, 1,231 under-expressed; Figure 1A, **Table S2**)  Table S2. 9818genes.xlsx, related to Figures 1A, 2A, 4, and 5C
Genes (405): CSF1, GALNT7, TAF3, TMEM63B, ADD2, ZNF639, ACSL6, DNMBP, GSTM1, OBSCN, AKAP1, P2RY2, NEO1, LSR, PTGFR, BPGM, CLTCL1, EPM2A, FANCA, BLTP1, SMG6, KANK2, MAVS, MPZ, ZBTB37, SHISA4, ZNF571, TRIM35, ZNF567, MAZ, GCC2, CYCS, BAG1, WDR49, CNPY4, ALKBH4, SLC35D1, SPATC1, NDUFV3, CD8B, TULP3, SERHL2, SH3RF3, ACSF2, TIGD1, ALOX15, TPPP3, IL2RA, ATL3, CLEC4F, TTC12, ZNF780B, ZNF469, SLC29A1, AMIGO1, TGFBR1, SLC7A8, TRAT1, FOSL1, SIK2, FAM169A, SASH1, GPR171, MRC2, TMEM220, SNX22, ZNF461, DNAJC21, SYNE1, CNKSR2, DNAH9, RFXAP, BRF1, CTNNAL1, SLC22A1, USP12, POP5, POU6F1, ACSF3, MAP2K6, ZFP14, SDR42E1, MAP7D3, ATRN, KCNS1, P2RY14, ICA1L, IRGQ, UBFD1, MAPK8, SERAC1, ST7L, PPP1R12B, SACS, LRRC17, MAP9, GPRASP1, CAMK4, ZNF19, ZNF331, ANXA10, KCNK3, MITF, NOG, RFX3, RAD1, CEP290, PDE4DIP, GPR17, PHF14, ZNF208, ZDBF2, HMOX2, ARL6, PKHD1, ALS2CL, SLC9A7, ZNF383, SLC25A45, GSTO2, ADARB2, TP53, ZNF813, SMPD3, MYO15A, TFDP2, FBXO25, KCNMA1, ARL4A, ZNF763, PLCB4, METRN, USP20, RAD52, UBB, RPA2, JUN, INSL6, BTN1A1, STXBP4, BEGAIN, PCGF5, SMYD5, SCN5A, ZBTB39, COL19A1, MEN1, GPR82, MS4A1, VEGFA, TBCCD1, GPR174, HAUS3, PPARD, ZNF829, TCF19, NOLC1, LIF, ZNF793, TMEM132B, DGKE, LAMB1, BCL2L14, ZFPM2, ZDHHC9, PRPF6, CNGB1, PAIP2B, HGSNAT, FLT4, ARHGEF10L, ZNF507, ZNF326, ZC3H13, CACNG6, GDF11, FAM185A, RPTOR, TAMALIN, CNNM2, DCP1B, FKBP9, KLC2, AP2A1, SLC24A1, DNAH14, MINPP1, KCTD17, NUPR1, PCBP4, TNRC6C, PRKACB, LIPE, ZNF257, SPTB, MDN1, EPB41L5, ZBTB1, KPNA5, SH3TC2, CD200R1, DOK6, CELSR2, NBPF3, ZNF606, STMN1, ADAMTS2, TMIGD2, BUB1B, IL5RA, PVR, VSIG1, NOS1AP, LY6G5C, C1orf116, GATA2, KCNC4, RABGAP1L, ALDH1A2, FUNDC2, KHDRBS2, METTL2B, SCN1B, LTBP3, HFE, IGSF9B, AKAP12, SLC5A10, GLS, UBTF, MEF2D, ZNF568, ZNF703, ZNF607, C3orf52, PLVAP, APBB1, ZSCAN12, ODF2, EIF1B, TFAP2D, CROCC, BBS9, HPD, RGS3, DCAF17, OLA1, KIAA1143, CEP72, ACVR1C, C1QTNF7, CCR4, KCNH2, CHI3L1, ZNF681, NF2, NAP1L3, CD180, ZNF3, FAT4, RBM19, CLCC1, CHORDC1, MYRIP, CREBL2, KLHL11, TPPP, NFATC1, SNED1, PAX3, RNF175, ZNF268, LHFPL5, SHCBP1, JRK, ACSM3, ABI2, THEM4, ZNF8, PRR12, ACO1, AGFG2, WDR89, DHCR24, TET1, AKT1S1, ZNF345, MPHOSPH6, FNBP1L, BCL7A, ARL15, ZBTB10, HPCAL4, CHID1, TIMM22, ZNF226, DOCK9, AIRE, CLDN18, SDK2, TNK1, UBE2S, CNIH3, MYBPH, PWP2, CACNG8, TCF7, ING5, PHLDB3, DZIP3, PCYOX1L, PTGDR, MAGI1, FSTL4, USP35, RHOBTB1, KIF5C, AFG2A, PPL, ABCD2, ALMS1, ZNF555, PEX26, ETAA1, IKZF2, RORC, WDR91, RGMA, MICAL2, ZNF420, RHOF, GPD2, PPP1R9B, FOXP3, CRTC1, PTPRT, ZNF354C, IQGAP3, THEM5, PLD4, GRIK1, TSLIG3B, ZWINT, RAB11B, MS4A2, DUSP7, CHML, CC2D2A, IMPACT, MLLT3, BRCA1, CABP4, FAM135A, MXI1, ABCA2, TFAP4, KIAA1586, SORBS3, MXRA8, TMTC3, TUBB2A, MTMR1, ZC3H8, SRGAP3, POLQ, STK32C, TSSK4, ELK4, AKT3, ZNF623, VWA3B, RCAN3, GRIP1, TERF1, ATN1, FTSJ3, KNDC1, STARD9, PCSK1N, SLC26A1, FMNL3, C15orf62, NRP1, COQ6, ABCG1, ZNF253, ANKLE2, NRIP2, MAP4, ZFP30, EDARADD, LYVE1, CHIC1, MRPL42, SLC41A2, ZNF527, ITIH5, IL24, EPB41L2, ANK1, MYL5, GPR15, NEB, TNFRSF13C, SEMA7A

Column: mmc3.xlsx-Supp_Table2b-hgnc_symbol
Genes (414): TAF3, AKAP1, PCBP4, ZNF257, MAP2K6, PWP2, MXRA8, ZNF567, ZNF420, NBPF3, KIAA1143, PKHD1, ZNF623, GLS, LTBP3, UBE2S, SCN5A, MTMR1, PHLDB3, BLTP1, BBS9, WDR91, AP2A1, TNRC6C, EPM2A, SLC5A10, ATRN, ZDBF2, ZNF326, BCL2L14, IGSF9B, MLLT3, NFATC1, SLC22A1, DNAH14, FNBP1L, DOK6, FBXO25, NCR1, ZNF461, GPR171, P2RY14, UBFD1, ZNF469, NOS1AP, PPARD, JRK, EHMT2, PCSK1N, ZNF268, MEN1, MAP9, VEGFA, RPTOR, CELSR2, ODF2, EIF1B, LYVE1, DCP1B, RAD1, ITIH5, ZNF571, NRP1, ZNF226, ZNF568, ABCA2, ALOX15, EPB41L2, ANKLE2, SASH1, NAP1L3, ZNF208, ZNF606, ZNF3, ARL4A, RBM19, RGS3, CACNG6, ACSF2, MAPK8, TIMM22, EDARADD, TAMALIN, MS4A1, RNF175, IL24, PTGFR, PTPRK, CCR4, ALDH1A2, FAM169A, PRKACB, TNFRSF13C, PTGDR, HMOX2, OLA1, PHF14, ZNF793, SLC7A8, POLQ, PPP1R9B, SMG6, RABGAP1L, LRRC37A2, FUNDC2, TRIM35, LIPE, CAMK4, SACS, SLC26A1, FLT4, ZNF780B, MICAL2, TMEM132B, HGSNAT, BPGM, P2RY2, PLD4, SMPD3, MPZ, PCGF5, TFAP2D, CTNNAL1, PLVAP, GPR174, SH3TC2, BTN1A1, PDE4DIP, TNK1, PAIP2B, CHIC1, APBB1, ZWINT, CLDN18, LSR, ACSF3, POP5, ZNF331, PLCB4, SPATC1, GCC2, CNKSR2, NF2, DNMBP, MXI1, KCNH2, TET1, ZFP14, PVR, RORC, CROCC, CNNM2, MYO15A, RFX3, ZNF253, RHOBTB1, HFE, SERAC1, MDN1, GPR15, ADAMTS2, TFDP2, RAD52, ING5, MEF2D, ACO1, FOSL1, CRTC1, PPL, LRRC17, FSTL4, USP20, NOG, HPCAL4, FANCA, CC2D2A, IMPACT, RFXAP, ZNF555, ZNF607, GPR17, ZSCAN12, ZFPM2, GPRASP1, GATA2, MAP7D3, KCNMA1, NEO1, ZDHHC9, CD200R1, AMIGO1, SOCS7, AIRE, TERF1, CACNG8, SIK2, BCL7A, SMYD5, ACVR1C, FKBP9, TMEM220, BRF1, ZC3H13, MAVS, GRIP1, SPTB, STARD9, GPR82, EPB41L5, ZNF85, GSTM1, SLC29A1, NUPR1, TRAT1, ZNF507, ZNF813, FAM185A, TPPP, ACSL6, C1QTNF7, GDF11, LAMB1, DGKE, DHCR24, ZNF639, ZC3H8, SDR42E1, KIF5C, MRPL42, ARHGEF10L, NRIP2, SERHL2, BAG1, PCYOX1L, SCN1B, CABP4, STXBP4, CHI3L1, SEMA7A, SYNE1, RHOF, TUBB2A, OBSCN, ARL6, CEP72, FAM135A, INSL6, METRN, AKT3, STMN1, LHFPL5, TSSK4, CEP290, KCNS1, LY6G5C, ABCC1, NEB, ANXA10, ACSM3, C1orf116, ZNF527, PRPF6, TIGD1, ZNF763, JUN, CSF1, TMTC3, UBB, KNDC1, DZIP3, CLEC4F, GSTO2, THEM4, CHORDC1, MAP4, KCTD17, CYCS, TBCCD1, ZNF681, ZNF383, THEM5, NDUFV3, ALS2CL, TCF19, CLTCL1, CNGB1, RPA2, ZNF19, COQ6, WDR49, TMEM63B, COL19A1, TULP3, AKT1S1, MAZ, ABCG1, LIF, HAUS3, DCAF17, NOLC1, MAGI1, TPPP3, POU6F1, ZNF703, METTL2B, TTC12, ALKBH4, STK32C, MYL5, ATL3, CNPY4, FMNL3, WDR89, KCNC4, KANK2, VWA3B, ABI2, SDK2, SNED1, TP53, KCNK3, KIAA1586, MS4A2, ZBTB10, ZBTB1, AKAP12, ZBTB37, SLC9A7, HPD, KHDRBS2, PEX26, ZNF8, CD180, GRIK1, SLC41A2, BTBD8, RCAN3, CLCC1, CHML, CD8B, SHCBP1, KLC2, ZNF829, AFG2A, ZBTB39, ELK4, ASB2, RGMA, UBTF, ZNF354C, ICA1L, ATN1, RAB11B, VSIG1, FOXP3, IRGQ, IQGAP3, USP12, ZFP30, PPP1R12B, BUB1B, DOCK9, ETAA1, SORBS3, TMIGD2, SLC25A45, ADARB2, PRR12, SLC35D1, SRGAP3, SLC24A1, DNAJC21, SNX22, SH3RF3, BRCA1, AGFG2, TGFBR1, BEGAIN, GALNT7, PAX3, IKZF2, USP35, CHID1, PTPRT, ARL15, SHISA4, MPHOSPH6, ABCD2, DNAH9, KPNA5, MRC2, GPD2, MITF, TCF7, IL2RA, MINPP1, ST7L, TSLIG3B, MYBPH, CREBL2, ALMS1, ADD2, CNIH3, ANK1, MYRIP, TFAP4, FTSJ3, KLHL11, ZNF345, IL5RA, C3orf52, FAT4, DUSP7, C15orf62
